Source: Rummagene, which extracts columns of genes from supplementary tables. Genes are given as human symbols even where the study used another organism, and not in the table's order.

Genes (14): C7 CENPX C3 TWF1 ATP5PF F3 F7 NDUFA2 C6orf47 BAG6 F10 DIO3 MAB21L3 F9
Column: pnas.1803062115.sd04.xlsx-Dataset_S4_-_Variable_genes-Unnamed_2

Paper: PMC6094101
